Source: Rummagene, which extracts columns of genes from supplementary tables. Genes are given as human symbols even where the study used another organism, and not in the table's order.

Genes (23): CFTR, CLCN2, SLC6A3, SGCE, AARS1, CRHR1, ADH1B, ANKK1, HTR2B, SLC20A2, ADH1A, OPRK1, KRT8, DKK2, CHRM2, SNCA, TOR1A, TBP, SLC6A4, SLC18A2, TACR1, ADH4, TDO2
Column: DataSheet1.xls-Sheet1-ALDH2
Caption: Click here for additional data file

Genes (23): DRD4, ADH1A, OPRK1, CRHR1, ADH1B, SOD1, DKK2, TOR1A, CFTR, SLC6A4, KRT8, CHRM2, SNCA, HTR2B, TDO2, SLC6A3, SLC18A2, SGCE, TACR1, CLCN2, ADH4, ALDH1A1, ANKK1
Column: DataSheet1.xls-Sheet2-ALDH2
Caption: Click here for additional data file

Genes (214): HDAC6, PRSS1, ESR2, SELP, IFNB1, SCN5A, FOS, BCL2, GHR, P4HB, MMP2, STAT1, PRKCA, TIMP2, CXCR4, BIRC5, PPARG, SLC6A4, TYR, PLIN2, UGT1A1, PCOLCE, CTSS, AHR, BAP1, CDK2, PRKACA, PIK3CG, PTGER1, HDAC2, TYRP1, CASP3, MTTP, HSD3B2, RELA, CCNB1, HMGCR, CREB1, SELE, APOA1, MKI67, CFTR, CHRNA7, FAS, CDKN1B, ECE1, GH1, CHEK1, DPEP1, TOP2A, ACHE, AHSA1, LTA4H, APOB, TNF, ERBB2, HTR2A, HSP90AB1, INS, SIRT1, GRIA2, TLR4, F2, KCNH2, PIN1, MT-ND6, CHRM1, CBX4, GPR55, FPR1, FN1, ALDH1B1, PDE3A, MAPK3, LDHB, PDGFA, ACE2, HSD3B1, ADORA1, STAT3, MDC1, ADRB2, DPP4, CASP9, RAD51, MAPK12, SOD2, RXRA, JUN, MAOB, BARD1, IL4, MMP9, GABRA1, PLK1, PTGFR, NCOA1, SAFB, MSLN, PTGS2, AGTR1, GSK3B, CDK1, IL6, CDKN1A, CCL2, BAD, PLAT, LDLR, GABRA3, SOD1, SLC6A3, VCAM1, DRD1, PPARGC1B, EP300, CDC25C, HIF1A, AKT1, CHRNA2, SULT1E1, CPT1A, GFAP, HPGD, MAP2K5, NCOR1, PTGS1, RHOA, TGFB1, F2R, ADRA1D, F10, SYK, PPARA, CCNA2, NCOA2, MDM2, ITGB5, CHRM2, PTGER2, BAX, ESR1, PGR, LEPR, GABRA5, PTPN1, BUB1, KLK3, CYP19A1, IGF1, EIF6, CAV1, CAT, CYP3A4, CALM1, TOP1, CASP8, BTK, CHEK2, AKR1B1, AR, PON1, IGF1R, MAPK14, PTEN, IFNA1, NOS3, CXCL8, GABRA2, MAOA, TGFB2, PML, CD5L, CA2, PGP, OPRM1, ATP5F1B, MAPK9, NOS2, F7, ATM, FCER2, ADRA1A, ICAM1, GLRA1, MAPK1, MAP2, IL1B, JAK3, NFKB1, NFKBIA, VEGFA, EGFR, GLB1, GADD45A, TIMP1, GCK, CRYAB, NTSR2, MT2A, CHRM3, GSTP1, KDR, CDKN2A, TP53, CYP24A1, TDP1, HTR3A, ADRA1B, CYP21A2, GPT, RAF1, LARS1, TFF1
Column: DataSheet1.xls-Sheet3-葛根素_急性酒精中毒
Caption: Click here for additional data file

Paper: PMC9589237
